Paper: PMC6767441
Source: Rummagene, which extracts columns of genes from supplementary tables. Genes are given as human symbols even where the study used another organism, and not in the table's order.

Column: ENE-26-1240-s003.docx-2-Gene
Caption: array chip, homozygosity mapping, linkage analysis and variant filtration can be found in Appendix **S1**  Appendix S1. Supplementary methods and results. Table S1. Results of homozygosity mapping. Table S2. Results of linkage analysis. Table S3. Mutational analysis of common genetic causes of BSN  Click here for additional data file
Genes (5): MT-ATP6 MT-ND6 NDUFV1 NUP62 SLC25A19
